Paper: PMC10352330 (part 1 of 6)
Source: Rummagene, which extracts columns of genes from supplementary tables. Genes are given as human symbols even where the study used another organism, and not in the table's order.

Column: 41467_2023_39990_MOESM6_ESM.xlsx-Fig_3b-Figure_3b
Genes (508): PADI2 PHF2 RPH3A HNRNPA0 ADPRH TDRD1 CLOCK ZSCAN21 CHD1 AFF4 RSF1 NEDD4L HNRNPA2B1 HDGF ELP4 PRDM15 RPS6KA5 RNF17 RBBP7 BRWD3 TRIM28 ASAP1 ERCC5 STK31 DPF3 TDRD10 TDG DPY30 LRWD1 BRPF3 MBD2 PARP12 MEN1 HDAC11 WNT5A USP27X BPTF HNRNPA1 ATAT1 JUNB RNF2 POGZ SMARCC2 BAZ2B CDCA7L SCML4 RBBP5 APOBEC3H PRKAA2 NCOR1 KDM7A TRIM33 TRIM37 KMT2C CBX8 BRD4 SFMBT1 KDM5C UBE2E3 UBE2B PAX9 ZMYND8 SHPRH PAX5 SMARCA5 KANSL1 PHF10 HIRA HDAC6 L3MBTL3 KDM4C C14orf93 RC3H1 USP34 PHF19 CDYL PHC2 ATAD2B KAT2B NAA15 PRDM13 BOP1 TRDMT1 AIRE DMAP1 HDAC1 MECP2 HELLS CHD8 JMJD4 PHC1 PRDM14 JADE2 BAZ1B USP13 VRK2 BRD3 PHF20 GTF3C4 PYGO1 ATM LCOR SATB1 KDM6A TET1 NAA10 KDM5B APOBEC3D IWS1 UBE2E1 CAMK4 EPC2 JMJD6 ZGPAT SIRT4 APOBEC3B PHF23 PHF8 SETD1A KDM6B FBXO17 PRTFDC1 ATAD2 PRDM16 TET3 KDM2A USP35 JMJD8 DPF2 CHD3 JARID2 CSNK2B GTF2H1 ADAR TRIM13 ASH2L SETD4 SMARCA2 SMYD5 GPS2 NCOR2 LBR TDRD6 FTSJ3 DNMT3B SMARCD3 EP400 PADI3 MSH6 DZIP3 TIPARP EPC1 ZBTB40 NCOA1 CBX3 APOBEC3C SIN3B MBD1 MTERF1 MSL3 PARP6 SETD3 PCGF2 HOXC10 TDRD7 KMT2D RAG2 PHF6 PRDM10 UBE2C CHD9 UHRF2 PARP11 SMARCA1 RPS19BP1 PRDM7 FMR1 ELP2 ZCWPW1 USF2 RFXANK SETDB2 ZMYND11 UBE2N MBD5 PHF3 SETMAR TET2 FUBP3 PHIP NAP1L1 ING2 PRDM5 SP110 APOBEC4 PRKAA1 G2E3 CREBBP ZCWPW2 ARID4A SIRT5 MBD4 PHF21B KDM8 CHD6 HDGFL1 MECOM GADD45A PAGR1 CSTL1 NCOA3 PRDM6 PKNOX1 DPF1 ARIH2 TP53BP1 PRDM4 NAP1L2 MTR PHF1 MLLT10 PARP9 SMYD2 UBE2M KDM4A AFF1 TAF9B FKBP1A UBA7 PRDM12 L3MBTL1 GTF3C5 APOBEC3G JMJD1C SP140L WDR77 PRDM1 ASH1L UBE2A CDYL2 L3MBTL4 MORF4L2 RPS6KA3 PHC3 RPS6KA4 RBBP4 FBXO44 KDM3A ART1 PARP2 SMYD4 ATXN3 FBXW9 PBX1 HOMEZ DCTD DAXX FOXA1 PARP10 ING4 ATRX PHF11 CHD1L SKIC8 KAT7 MTA1 KMT2A DNMT3L HLTF SND1 PARP14 SUDS3 KDM4D ALKBH3 BRPF1 PHF20L1 USP22 KMT2E NAP1L3 ZBTB12 UBR7 SFMBT2 PHF7 RFX5 ACTR5 PCGF1 KAT2A ASXL1 HDAC5 PARP15 ING1 HIF1AN PRMT6 PADI1 ING3 PRMT3 TAF1 GADD45B CXXC1 TDRD9 SIRT2 AKAP1 MTF2 CUX1 ELP3 JAK2 FKBP2 MLLT6 EED ING5 SAP30L RNF20 SMARCC1 TOX4 PHF13 BMI1 HDAC7 BAZ2A SETD2 SIRT7 KDM1B JADE1 TDRD3 NR0B2 TLK1 SP140 PHF14 GATAD2B SCML2 TRIM24 FKBP5 BRD9 FLYWCH1 ZHX2 SMYD1 PARP4 SETD1B HDAC8 PAG1 BRDT PRMT1 NSD1 ADA PWWP2B ZBTB9 GATAD2A SETD6 HSPBAP1 USP51 SMARCE1 DIDO1 PCGF5 SIRT3 PRMT8 MTA2 SMARCD1 CHD4 CHD2 EDF1 BCOR SETD5 HDAC4 CHD7 FUS PARP3 ACTL6B KAT6B CHD5 APOBEC2 SIAH2 RING1 ASXL3 PRDM2 ARID1A ATR ZNF740 PRMT7 SUB1 PARP8 EHMT1 PRMT5 YWHAQ TDRD12 CBX2 PRDM9 ERG CBX4 SMYD3 PARP1 ZBTB33 CHAF1A ZHX1 TDRKH GTF2F1 KDM5A ZNF787 MBTD1 ORC1 HR DOT1L PPIB PBRM1 CDC34 SETD7 BRD8 PSD3 SRCAP SAP30 HDAC10 PYGO2 FBXL19 HDAC3 PHF12 DNMT1 TAF3 CBX6 KMT2B NOC2L LNX1 HDAC2 ZHX3 MPHOSPH8 MORF4L1 TCEA1 GLYR1 UBE3A TCF20 SCMH1 PARP16 RNF217 PCMT1 PAX6 UBE2Q2 RNF40 PAF1 BRD2 CSNK2A1 BRD7 SIRT6 SUV39H2 CARM1 SP100 AICDA MRGBP PHRF1 HAT1 PHF21A RFXAP SETDB1 SMNDC1 DNMT3A BRWD1 TAF1L UBE4A MBD3 TRIM5 RUNX1 SIRT1 ZBTB21 KDM2B CDK2AP1 PSIP1 MGMT TDRD5 EHMT2 FIZ1 PRDM8 SIN3A NONO RAI1 INTS12 BRD1 KDM3B PRKCD NR2C1 JADE3 FXR2 INO80 ALKBH2 PADI4 BAZ1A EID1 KDM1A PPARGC1A EZH1 SUZ12 CBX7 ARID4B PRMT2 TCF19 PCGF6 KDM4B CBX5 CBX1 PRDM11 CTSL HDAC9 SMARCA4 BRCA1 SUV39H1 KAT5 EP300 PAXIP1 MTA3 KDM4E EZH2 CDA L3MBTL2

Column: 41467_2023_39990_MOESM6_ESM.xlsx-Fig_3c-Unnamed_4; 41467_2023_39990_MOESM6_ESM.xlsx-Fig_S4b-Supplementary_Fig_4b
Genes (562): CHD3 BCOR EHMT1 UBE2E3 NCOR2 CSNK2A1 SATB1 LCOR KAT6B ZHX3 CHD9 SMARCA1 WDR82 KDM3A CHD4 MTA3 SAP30L PHF21A UBE2A C14orf93 PRDM15 ING2 BRPF1 PARP6 NOC2L NAA15 CREBBP SMYD4 RPH3A CDCA7L PRDM12 EID1 ZBTB33 PHF21B RFXAP GATAD2B DZIP3 PRDM4 ATAD2B PAX9 CAMK4 CLOCK ING5 FTSJ3 MTR JMJD7-PLA2G4B HDAC8 USF2 SND1 EZH1 MORF4L1 UBE2E1 CBX6 PYGO2 TDRD5 HIRA USP35 KMT2D PHF20 TRIM13 HDAC2 PHF8 MBD3 ING4 USP13 G2E3 MBD2 APOBEC3D UBA1 PSD3 SMYD5 ZMYND8 ASXL3 BPTF JMJD4 BRD7 EHMT2 L3MBTL1 CBX8 ZBTB40 PRTFDC1 INTS12 ASAP1 PADI2 SMNDC1 UBE3A PARP3 MECP2 ZBTB21 PARP15 APOBEC3F SUV39H2 ZNF787 PRDM2 JUNB DPY30 PARP1 FBXO44 JARID2 ATAD2 APOBEC3B CHD6 TLK1 TP53BP1 FKBP1A ASH1L DNMT3L TRDMT1 USP51 KDM2B SETD4 SHPRH LBR TET1 ZMYND11 TOX4 TRIM33 SUZ12 RBBP5 WNT5A HDAC11 ALKBH2 GPS2 HDAC7 PHF20L1 SETD2 TDRD10 HOXC10 CDY1 SETD1A BRWD1 MBD5 NSD3 SCMH1 ATRX WDR77 GTF2B PHRF1 ELP4 SUPT16H PRDM10 MECOM APOBEC3H PRDM9 PSIP1 BAZ2A CBX5 HDAC1 METTL8 SP140 AKAP1 SFMBT1 EPC2 PCMT1 WDR5 RING1 KDM4D KDM5A GTF2H1 LRWD1 ADPRS ACTR5 FXR2 ADA2 FBXL19 SIAH2 BRDT SP110 ELP1 PARP9 PADI1 RPA3 TDRD3 SIK1 PCGF5 ZBED5 PARP8 PRMT3 PBX1 SMYD1 SMN1 DAXX PRDM16 PARP14 KDM2A TRIM24 AURKA UBR7 KDM4C MBD4 BAZ1A KDM1A PRMT6 BRWD3 NCOA3 HDGFL1 SETD1B ATAT1 PKNOX1 NSD1 PBRM1 CARM1 SMARCD3 ATXN3 PHF5A CHD5 SETD7 TAF1L H2AZ1 FOXA1 TAF9B PRMT7 SIN3A MRGBP MBD1 PRKAA1 NR0B2 DPF3 SETMAR SAP30 KAT5 SIRT4 PRDM1 EPC1 DNMT1 RPS6KA5 PHF10 UHRF1 ERCC5 NSD2 PADI6 HDAC10 MTA2 CBX7 PAX5 BRCA1 RC3H1 TRIM5 SFMBT2 EP300 NR2C1 CUX1 KMT5A EDF1 MPHOSPH8 HDAC4 HOMEZ MSH6 KDM7A PRDM8 JADE1 NAP1L1 GTF3C5 PAG1 MARCHF5 MTERF1 KDM5B KDM5C UHRF2 HSPBAP1 NAA10 ADA SETD6 CBX3 HDGFL2 RBBP7 SETD5 FUS RFX5 AIRE HR FBXO17 MGMT FLYWCH1 ARID1A ZHX2 TDRD1 HDAC3 UBE4A PHF13 SMARCA4 CDC34 CSTL1 ATM ZBTB12 HLTF PCGF6 HASPIN FKBP5 POGZ ADAR MLLT6 AICDA RPS19BP1 UBE2C RNF2 HCFC1 RBBP4 NEDD4L RAI1 PRDM13 PHF23 ZNF740 TDRD9 HDAC5 ZCWPW2 ERG RIOX2 UTY MTF2 EP400 JADE2 AFF4 DNMT3A PHF19 ASXL2 CDYL2 DPF1 GTF2F1 SMARCA5 PHF2 HNRNPA2B1 JMJD8 KDM5D PARP4 KMT2A ACTL6A SP140L HELLS PRDM14 DOT1L ARID4B RNF217 SRCAP KDM3B ALKBH3 NAP1L3 ZBTB9 APOBEC4 SETDB2 SUDS3 KDM4A PHF7 RSF1 KDM1B BRPF3 TIPARP BRD2 BUB3 MSL3 AURKB CDY2A SIRT5 L3MBTL3 TDRD6 UBE2B SIN3B UBE2M RAG2 TRIM28 ZCWPW1 RNF20 PRMT2 PARG PAGR1 CHAF1A PHC2 SKIC8 PRDM6 PRKAA2 COP1 PADI4 HIF1AN SSRP1 ATR IWS1 MORF4L2 PARP12 ARID4A SUB1 SETD3 NCOA1 VRK2 BRD4 UBE2N KDM8 PPARGC1A GADD45A PHF1 FUBP3 UBA7 ING3 GATAD2A SCML4 KDM6A SIRT6 PRDM11 PHIP HNRNPA0 EZH2 KAT7 ACTL6B MEN1 BRD3 ART1 SMYD3 CDA PHC1 CSNK2B RPS6KA3 BOP1 TDRD7 FKBP2 DCTD PRMT1 RIOX1 ADPRH MBTD1 FIZ1 NCOR1 CDYL KAT2A APOBEC3G SMARCC2 KMT2C SMARCD1 RPS6KA4 PHF12 PHF14 PHF3 UBE2I PRMT8 CHD1 PCGF1 INO80 ZGPAT KDM4B PWWP2B JAK2 SMARCE1 USP22 TDRKH KMT2E ARIH2 TET3 DNMT3B ELP2 HAT1 APOBEC2 CTSL ING1 SIRT2 TCEA1 KDM6B PARP2 CDK2AP1 KAT8 CDY2B TDRD12 ELP3 AFF1 MTA1 HDAC9 POLR2B CBX2 L3MBTL2 RNF40 SIRT7 GADD45B STK31 UBE2Q2 CHD1L GLYR1 CDY1B KAT2B FBXW9 KMT5B ZHX1 APOBEC3C KDM4E PRDM5 RFXANK PRMT5 DIDO1 DPF2 NONO PCGF2 TCF20 DMAP1 CDK9 KMT5C TRIM66 SETDB1 CECR2 YWHAQ ORC1 HDGF RNF17 BMI1 CHD8 FMR1 PHF11 PAXIP1 TET2 SMARCA2 ASH2L KMT2B CHAF1B RUNX1 CXXC1 PHF6 CBX4 USP27X NAP1L2 BRD1 CBX1 KANSL1 GTF3C4 SMYD2 PRKCD PAX6 PPIB HDAC6 PHC3 LNX1 PADI3 PARP16 SMARCC1 BAZ2B SP100 ASXL1 PRDM7 TRIM37 JMJD1C SUV39H1 MLLT10 CHD2 SIRT1 SGF29 TDG SIRT3 TCF19 JMJD6 ZSCAN21 PYGO1 CHD7 BRD8 PARP10 HDGFL3 BRD9 EED BAZ1B L3MBTL4 TAF1 SCML2 EMG1 HNRNPA1 PAF1 PARP11 USP34 TAF3 JADE3

Column: 41467_2023_39990_MOESM6_ESM.xlsx-Fig_4e-Figure_4e
Genes (2298): FANCA NSUN4 RMDN2 SLC3A1 SRP14 DRAP1 FER SNX10 DNAJB12 CLN5 MYL11 TCHP SPG7 SGPP1 SEC31A UQCC2 ELP5 COX7A2L TRIM25 ALDH5A1 PIGH DET1 ZBTB1 GPSM3 ODAD3 NCOA3 HEXIM2 UXS1 ARPC4 MFN2 VCF2 CCNDBP1 SESN1 RASGEF1B AIFM1 ACAA1 ATP6V1D PUM1 BCCIP UBE2D2 NME6 G3BP2 TMA7 TZMP1 UBE2E3 BLOC1S6 CDCA7L CAB39L TRABD CHCHD2 DDX19B ENOPH1 CALML4 SULT1A1 ERCC4 KATNA1 RTN4 LEPROT SDHB HMOX2 GSPT1 KAT8 ACADSB EFCAB13 GCA CYB5A CDC45 ACD DIXDC1 NIPSNAP3A KDM2B KLHL11 LRRFIP2 CXADR RBM14-RBM4 SLC36A4 USP39 LIMA1 EXOSC8 ABCD2 WDR27 PDCD10 ZNF688 IARS2 CRYBG3 GABARAPL1 CTDNEP1 FANCB HM13 NOSIP KLLN ARHGEF12 IBTK BORCS6 MED6 CYP20A1 TEX10 ZNF701 C2orf69 PARP8 CFAP97 NPRL2 LEO1 MBOAT1 REEP1 RNF125 CWF19L2 INTS8 GOLT1B TSEN2 UFSP2 RB1CC1 CCDC13 RPUSD4 BBIP1 NRDE2 SLC25A44 KCTD2 EMX1 NAPB RNF7 UBAC2 NRL DST YAF2 ERP29 UBE2D1 PACRGL TBC1D31 SLC25A26 BNIP2 SEC24A ADPRHL1 LXN MRPS24 WIPF1 NUP58 AKAP9 ROGDI CRLS1 GLUD1 RPL7L1 NCOR1 CHPT1 FANCC SYT11 UQCR10 RPP30 EFHC1 ANKHD1 POLR2H ATP5PO ATP2C1 SMPD4 CD80 MICAL1 MAP4K1 PRKN S100PBP PFAS ZSCAN30 COL5A1 FAM216A FAAP24 PEX1 ZBTB45 FZD1 GFOD2 ARID1B SLC35E3 BET1L CABIN1 SENP1 CCNK DNAI3 MATCAP2 CTDSPL2 UFL1 ZNF487 KIFAP3 SNRPG ALG9 RAB3GAP1 C6orf89 RBM33 NUDT3 CEP295 SNRPE EXOC8 ETAA1 WDR19 LUC7L3 USP20 POLR1F TBC1D8 ENPP4 SRBD1 NOL11 RNASET2 RUNX1 RNF170 POLB CCDC12 VPS50 TRAPPC4 SLC25A53 UBN2 CHMP7 TYW3 CREBZF ZAR1L FAM199X PHTF1 RRP9 LPXN ZNF326 ZNF18 LAS1L HEATR1 SUPV3L1 RAB2B HSD17B7 ECD RSRP1 ANKAR RPS15 PRKG2 ANKRD11 ATP13A3 THOP1 NCAPH2 TRIM2 NDUFC1 KDM1A SEC23A MKLN1 BAP1 SENP8 MTMR3 TMEM129 MGAT5 COMMD6 E2F7 ARL13B NIPAL3 E2F5 DEAF1 ALKBH8 OSTC VPS13B RASSF1 FLYWCH1 MYO9B ACTR1A MCOLN2 C17orf67 CCT4 CBX6 PPOX MIXL1 TCF4 PPP4R2 INTS6L MAP1A PYCR3 GART NREP GOLGA2 UBL3 ZNF473 LYSMD3 PDZD8 CAMK2B COA1 LNP1 ZNF397 WDR81 PABIR1 COPS8 PSMA6 JADE2 KPNA5 TBC1D10B NAAA SPATA18 DNMT1 ZNF638 UTP18 FAM91A1 CDC37L1 ZNF410 VMA12 FIGNL1 FUNDC1 HLA-B RDH10 CNST SMCR8 PCED1A BCL9 GNA12 LATS1 MIS12 RPLP2 BLNK SPOCK3 NUCLEOLIN VAPB OIP5 CHAMP1 RMDN1 METTL23 TMEM245 CRYZL1 CGAS TVP23A NRROS EVI5 INTS4 ACTR10 ING4 DHRS7 DHRS7B AAMP CYP51A1 TCTN1 SPTBN4 NDUFA1 EXTL3 MGA ARID3B ZNF133 TMEM39A NOL6 CLOCK SPICE1 CBX1 TCEANC2 CFAP251 APC2 BBS2 BROX HSP90AA1 CDK5RAP3 TTK ZSWIM7 NUB1 TMX3 NUDCD2 SGTB TRAF2 EIF2S2 YME1L1 TPR ADORA2A ZBTB26 ANAPC10 CPM PSMD6 DDX46 UCHL5 ANKRD16 ADD1 FANCE SACS GUCD1 TMED1 ACAT1 EIF4B ATOH7 WDR12 LIN9 PSME3 YLPM1 MTM1 GCLC CDON DOHH CBL LRRC20 BRIP1 ISY1-RAB43 WDR75 PFN1 FAM120AOS RBM25 CCNC USP54 CDK14 PIGU NBPF26 INTS3 APEX1 LRRFIP1 ZNF862 CDKN2A KATNBL1 AKR1B1 CPQ APBB3 NECTIN2 TAX1BP3 FHIT ZNF581 CTBS TYK2 RASA1 ZAP70 BTBD9 SNRNP35 NFE2L2 C9orf43 NCAPD2 CHD9 CKS1B EXOSC7 ANAPC11 COQ8A KBTBD3 SLC35G5 NUF2 TXNL1 WDR7 CLASP1 ATAD2B ADAM17 ODF2 WASHC2A CEP20 WDR59 ENTPD5 ERCC5 PLA2G12A CDYL TMEM260 PRIMPOL NEDD1 CHORDC1 TBC1D17 SVIP NEIL3 HENMT1 ZNF260 RNF34 RUVBL1 BLTP3A GSTO2 SFXN5 PTGR3 F8 ZFC3H1 LAPTM4A ZNG1A TMEM59 WDR4 PNPLA4 OTX1 NAPEPLD MCAT CASZ1 TPD52 SNX8 FAM219A PPM1A CGGBP1 PPIL3 PDCD6 KLC1 PTPRE ISCU FH RABEPK NOL8 CDC25B WASHC4 NHLRC2 TIGD3 SFXN2 DOCK4 BPNT2 MZT1 GAPVD1 KIF9 LIMK1 RPS6KA2 P2RY1 POLR2B BLTP3B GCNT1 FAM222B WDR41 GRB2 MCM7 NBN GALT FBXO15 ARPC5 MRPL16 ZNF33B SNX12 AAAS SLC35B4 JAKMIP2 TAF1D ZNF718 CHPF2 GLOD4 PRPSAP2 C4orf46 ATG2B SSH1 PWP2 SRGAP2B CLIP1 FAM161B TRAPPC8 MORF4L1 GPR137C TNIP1 RNF220 FNDC11 GTF2IRD2B HIVEP1 FBXO46 NSUN6 FRAT2 MAP2K4 CSGALNACT2 NFIB SMYD4 SINHCAF TOMM70 EGLN2 CDC16 POLD4 SEC14L1 GEMIN2 FMO5 ING5 LDLR SEC24D SLC35F2 BTRC MELK PRMT2IP GANC ZCCHC4 TIGIT OAT CXorf58 CCDC66 AGBL5 COG2 RAB7A MGLL DONSON USP33 ZNF519 ANKRD54 ABHD10 ANXA2 QPCTL ALDH9A1 TRAPPC2 RPA3 LARP1 TLN1 PCDHGC3 ATP5PD NAA50 KIF27 ANKRA2 CNGA4 OTUD1 FCRLB CSAD ZNF768 ARL15 MCEE COX5A GALNT3 MRE11 NAA30 PAK2 RRAS RAD52 HADH DNPEP FBLN5 NR1D2 IFT172 ORC4 CCNJ A1BG SERP1 POMP HEY2 ZNF821 SDCBP TXNL4B COPS5 RHOA NCDN MAP4K5 ZNF491 CRADD PPP1R12A ZNF596 UBXN2A KLHL12 CATSPER3 CNIH4 SECISBP2L ABT1 PTRHD1 DIS3L DNAJC19 RNF31 PARPBP EHMT1 GALNT2 MACF1 SSUH2 PTP4A1 UBXN2B ABRACL PARP12 ZNF770 CDKN2C MPPE1 INTS9 ARHGEF7 SPPL3 SMARCA2 GABPA TCP11L2 CENPX KLHL27 ARHGAP35 RPS5 ACVR1C ANAPC16 IMMP1L TIGD4 AZIN1 RFC1 ZNF594 ATP5IF1 ITPKB HINT1 SNRPD2 ESCO2 DNAJC17 SAE1 SNRNP70 IMP3 MMS22L CDC40 TNFAIP1 ANKRD46 RTN4IP1 ZNF714 EARS2 ADPRM POMT1 MYPOP ZNF800 TFE3 NOAZFP HOOK2 LYRM2 GSAP COA4 RPL23A IFT74 RPS15A NPC2 RPN2 MRPS31 CA5B CDC5L NEMP1 TRIM23 RNH1 GPBP1L1 PUF60 POFUT3 RAF1 OCIAD1 CDKN1A ZNF565 SLC12A8 RPS6KA1 TAB3 ZCCHC17 MYCBP SIPA1L3 COPG2 SERPINA11 ING1 SERPINI1 TOM1L2 PET117 SEC22C PHF13 NFKBID TMEM231 UPF1 KCNIP2 TRAPPC6A RNF167 XRCC6 BUD13 ARL6IP6 SCFD2 KIF5C CHD1L FOXRED1 CYP2U1 CHD6 CDR2 ERLIN1 PSMC4 ZC4H2 GID4 GSK3A DLGAP4 DRC3 GGA3 TMEM167A SNX2 DNAJB6 TMSB10 PGAP1 SNRPB MAPRE2 EPC1 PAICS CUL5 PEMT CLN6 TMC8 EXOSC3 LCMT1 CLTA PCYT1A NAA16 MAML3 ACOT8 MAMSTR VRK2 ATOSA DNAJC2 ZNF524 CHID1 OSBPL6 MCCC1 ADD3 LARS2 GLCE ATF3 THNSL1 PSMB1 C1orf53 CAAP1 SDR39U1 POU2AF3 SNX25 FAM53C STAU1 BRIX1 CHEK2 APPBP2 SPATC1L USP32 AMMECR1 AIM2 NOTCH2 ACAD10 HSPA4 DDHD2 GGH MED15 ISOC2 CWC27 SLF2 NUDT21 TAF15 SMAD4 TRAPPC12 WDR37 SCLT1 UBTD2 C11orf87 HNRNPH3 PES1 COCH DOLK DICER1 SCAF1 CHD8 ALOX5 CCDC127 ORC6 NHEJ1 C1QBP MRPS33 ANKRD13A HIVEP2 INTS2 EBP SUGP2 DEDD LONP1 MTCH1 TUBE1 TBCE TBC1D5 UBR2 THUMPD3 LRRC37A3 HMGB1 CHCHD4 BRF1 ABHD12 ACADM TMEM70 MMAB RIOK2 METTL3 NUDT15 PRDM4 VPS72 MRPS9 RPL26 SARS2 RPL28 CCDC88B CEBPZOS ZNF441 CHAF1A NFXL1 CDC26 IMMP2L LCA5 MGRN1 B3GLCT UBE2K ARFGAP3 MRPL1 SLC41A2 B3GALNT1 HUS1 RFXAP C11orf65 SEC22A HSD11B1L STK32C MRPL44 PTPN2 C3orf38 CRCP STX12 MDC1 SSC4D NAP1L4 KDM1B ZBTB6 MOB3A SNRPA SLC30A9 MKRN2 HINT2 AK3 SYTL3 NDUFAF3 NAB1 ISG20 TSPAN3 VMA22 CHD4 PRMT7 HTATSF1 SKAP2 GHITM EPOR DTYMK NEU3 CELF1 SMIM19 PAFAH2 ADK GPI CENPT CD70 VPS37A SHOC2 FBXO24 SPSB3 NCOA4 EML4 SYNE2 PEX16 MRPL19 XRRA1 PSMC5 RAP1B ZNHIT6 EPS15 WASHC2C TAX1BP1 MKI67 KRTCAP2 CNOT10 CENATAC AQR PCNA RGS3 EXOC4 ANAPC13 TMEM225B MRPL34 TIGD6 MED4 BFSP2 ENOX2 PAF1 ZNF430 SNW1 MISO1 RNF14 ARFGEF2 LRRC42 NKIRAS1 SEC11A DRAM2 PDP1 RCBTB2 LRRC28 SMIM14 SELENOF TLK1 POU2F2 FAS RHOF IRAK4 ASB7 STAT2 ESYT1 TATDN3 GKAP1 ID4 EEF1AKMT2 XPA ALDH16A1 TLNRD1 AGBL3 C9orf85 RFWD3 TUBA8 STAG3 MSH2 KHDRBS2 HTD2 CDKL1 SLC39A8 FBXO45 PTS EFHB MLF2 IFRD1 ITGB1BP1 ZNF324B CASD1 FBXO10 ZFYVE16 ZDHHC2 ZNF573 CTNS RP2 NR2C1 GNAS IRAK1BP1 PSPH PPP3R1 TCAF2 TBL1XR1 FSTL3 PRPSAP1 ALDH6A1 EAF2 ESR2 CHD7 GRK4 SSB CDC42SE2 ACSL4 CD276 YPEL2 MAP2 HIKESHI DCAF15 GTF2A2 SYMPK URB2 MECP2 ACBD7 ATRAID NDUFAF1 PSMC6 FOCAD ERN1 VIRMA NCBP2 SELENOH CAGE1 UCHL1 ZNF621 PDE12 MOV10 SENP6 RCBTB1 RNLS GPHRA LRRC40 MTPN CIBAR1 GNG2 OGFOD2 BKGD PEBP1 ARL6IP1 HMGN2 SMIM15 SAR1A ZC3H13 IFT27 SSR3 MTRF1L PTAR1 IL15RA SPPL2A PGAP2 EPG5 MS4A1 ERGIC3 USP10 GPSM2 GEMIN8 ARIH2 RABGEF1 TUG1 GYS2 MAP3K20 HYCC1 TP53I13 FANCL VDAC1 BCAP29 CLK4 LRRC41 NSL1 ZSCAN25 CEP41 KLHL31 ALG3 RMND5A RSRC2 DIDO1 SPATA1 SLC35E2B FBXL12 C1GALT1C1 PIGF COX7A2 CALU ZNF398 ETFBKMT PPFIA3 DCUN1D1 GUCY1A2 DARS2 SPECC1 ZNF763 CPAP UQCR11 TDP1 PI4K2B TSLIG1 SNX18 CENPV KLF10 TESK2 KHDC4 RSL24D1 SCARB1 PAFAH1B3 MTFMT FIS1 SPRING1 FAM228B SLC9B2 RABEP2 AP3S1 PNOC PDGFRA KDSR PHF20L1 DYRK1B UTP23 INTS12 ATM PMS1 ALMS1 RABL2B APLF MCM10 VOPP1 RBM7 PON2 IQCH SGF29 ZNF749 RWDD3 HMGXB4 PRELID3A AMMECR1L RPGR KLF5 DCAF6 LRRC8D TMEM186 MCM5 METTL9 USP25 RNF181 CLPB SPAG1 ATP5F1C ERMP1 SPRTN NUP54 ATP6V1G1 MET SMARCE1 TUBA1C RPS24 TCTN3 RNF19A NSMAF ITSN1 PDS5B LACTB LRP3 JPT1 MGAT2 NDST2 ARHGAP4 DNAAF10 AP3D1 ESD PASK ZMAT5 SETD7 JPT2 IPMK ECH1 ZRSR2 NDUFAF6 RPS23 ZNF333 TMEM11 CDNF CDC37 BOLL L3MBTL1 USP45 C17orf58 TARS2 SH2D3C CEP131 USP31 ZNF217 MICU1 CCL28 HYCC2 TDRD7 DHFR2 NOPCHAP1 LIG1 STX5 SEC61B ERO1B RERE TMEM237 WWP1 UBE2H ARHGAP5 NBPF10 EIPR1 SLU7 MTCH2 PCDHA13 SACM1L MATR3 GTF2IRD2 REEP3 ZMYND8 RAD50 ZWINT SLC38A6 PGBD4 SRC MRPL54 SMARCAD1 MYL5 SPCS1 RAB5B MOSPD2 TOMM6 ICA1L MACROD2 VPS45 TSPAN13 CLCN4 INPP5F GFPT1 MAPK6 SLC25A23 ZNF574 VCL SNRNP25 IFT70A CYP4V2 RALA PCYOX1L ELL3 STX17 IGF2R ITGB3BP VPS54 GTF2H1 MPLKIP NOC3L PFKFB3 POLR3B ZNF555 KLHDC3 TRIP11 SMG6 DIAPH1 CKAP5 LMAN1 CHURC1-FNTB ZC2HC1A LRRC8A ZNF184 DCAF16 XK PDCD11 DEGS1 WDR17 PIKFYVE CD83 NAGLU PLXNB2 DHX8 DEPDC4 CEP128 SNAPC3 SRP9 IFT57 INO80C ARL14EP ROMO1 PAIP2B STAT4 CCND3 ZNF614 SNED1 NAA38 DPYD SHARPIN SRSF1 NDUFB3 SNUPN STPG2 HSF2 ANKRD23 NGLY1 USP49 BBS12 AEBP2 SQSTM1 TBC1D20 ATR MPC2 CENPF TXNDC9 METTL15 OPN3 PPM1G ZSWIM9 MGAT4A IGLL1 CEP43 PLSCR2 ANGEL1 CYB561A3 BACH1 MCMBP RRM2 SNRK NUDT6 FAM168A NR3C1 CFAP96 SLC35A5 TMEM229B BORCS8 GUCA2A TICRR CEPT1 RBBP5 SASS6 CDK2AP2 ZNF740 MRPS14 CREBL2 SLC23A2 CCSER1 CDK12 ZNF195 VTI1B TBC1D12 SETD4 QTGAL FHIP2A CISD1 CENPH PCBP3 CHCHD7 CNPY2 TDG TEF SBF1 APPL1 ANKRD37 HDLBP DGKH MIA3 HDAC2 ZNF296 DRC10 KANK1 ALS2 ADPRH NUP205 HNRNPH1 RPL35 PKD2L2 MRPL17 RNF122 NGDN CPNE4 MRPS23 PLA2G6 ZNF627 DRG1 TBCA KLF13 ADAT2 NMT1 PHF14 LUC7L HJURP SCFD1 CTTN LACC1 GPR65 PLCL2 GRK6 TNFRSF19 ZNF736 KLRG1 SCAMP2 ATP23 CHLSN SPATA4 SLC35D1 SPINT2 C14orf93 EPM2A RANBP2 CDKL3 PHTF2 NAA40 NECAP1 KMT5A FAF1 NPEPPS GXYLT1 GRAMD1C STOM CRAMP1 RAD54B TAOK2 PRDM2 TMEM38B ATP11C KIF1B RIOK3 R3HDM1 TMEM217 SRSF5 RNF149 SAYSD1 MAP3K11 GTPBP2 CEP85L PTP4A2 TIMCC RBPJ AKAP10 PPCS KIFC1 TMEM53 CCT2 DTWD2 ISOC1 GAB1 RDH14 RABL3 TBC1D2 ARMC2 TIMM9 BLTP2 RPL5 XPO6 POLD2 PSMG2 EGR2 DNAJC6 DAPP1 ZNF138 TMEM14B ABHD5 EIF4A3 ARHGAP10 GOLPH3L LCP1 DYNLRB1 TRIB3 HNRNPDL ZFP41 PI4KA AVEN OARD1 TMTC4 SYNGR4 KCTD16 DTX3L THAP12 SUMF2 ARSG TACC1 ANO10 ACBD3 CALR3 MAST3 GINS4 ISG20L2 PGM2 TIPIN WBP4 YTHDF2 TBC1D22A ZNF532 ORC3 MALT1 ATP11A SLC25A15 EPB41L5 COQ4 ETFA HAUS6 KLHL7 NBPF9 TM9SF3 GORAB DHFR FANCF KANSL1L ENTPD7 PGK1 DDOST GSKIP FXN TMEM67 CYB5D2 CCDC34 NDEL1 TM2D2 EXOSC1 AFG1L TUT1 SIGMAR1 C1GALT1 UGGT2 ERH AKR1D1 ZFYVE26 RAB18 GTF2H5 RUVBL2 ZNF44 RNF2 SCAMP4 LYRM1 ALG10B SERF2 RHOQ BRD2 TMBIM6 RCC1 ZNF140 ACAD9 RPS6KC1 B3GAT3 NUCB2 CD8A STAP2 FBXO22 NUS1 MPHOSPH9 SLC26A6 ZFYVE1 EFNA3 GDF9 ANAPC5 TARBP2 SRRM1 EML3 THEM6 HOXA6 CLHC1 PIK3C3 ABRAXAS1 ECT2 ABCC10 BUB1B STRADB CNOT3 CLASP2 FKBP3 KASH5 TUBGCP6 CFDP1 ZNF699 TES PGP FOXJ2 CDKN2B SHKBP1 CIPC DNM1L KATNIP LDAH API5 ACO2 POLR1B TBP PISD ANAPC15 PDPR GLCCI1 UIMC1 SIX1 TMEM126B HSPE1-MOB4 SAR1B HSPA1B NCR2 TTC31 GNAI3 DBF4 EHBP1 N4BP1 TEPSIN DDX47 CNOT2 DDX31 NPNT UBE2R2 THAP6 ABL1 NKTR ORMDL2 SLC35A1 KAT7 ARAP2 SBDS BSDC1 ABHD6 ACTR1B ATN1 NOP16 MEX3C ZFP3 SULT1A2 PLEKHJ1 POU2AF1 SPMIP4 HECA NDC80 CCDC18 SRSF8 XPO7 ANKH DYNC2I1 RPL7 AP1S3 HINFP LIX1L PDXDC1 CA13 LENG9 PDRG1 CYFIP2 ARHGAP25 TGDS EIF2B2 ZNF263 TRIM36 ATXN3 TSPAN18 TMEM198 DNASE1 TIGAR PSMD2 APOOL MAPK14 GOLGA1 UTP6 BRCA2 PEX39 APIP CDC14A DEPDC7 AMACR LTBP3 DRC9 TSN SBNO2 LIPA SMDT1 FBXL13 KLHL8 C6orf52 CAPZA2 PPP2R1B H6PD FBXL8 SLC25A35 ZFTRAF1 ANAPC1 ZSCAN31 MTFP1 SRD5A3 ZSCAN5A ABCA7 ARHGAP26 APBB1IP LSM1 IFNAR1 BTF3L4 EXOC5 FAM234A KGD4 GLTPD2 RPF1 SIRT3 PSMG4 RMND5B TOE1 PDPK1 RTN3 PEF1 TFG RTF1 CGRRF1 EEF1AKMT1 CCDC59 VPS13D MRPL45 RAB11FIP2 NFIA YY1AP1 ZNF695 JMJD1C FOXN3 TMTC3 PTPN4 MRPL15 SCAI CEP126 LYRM7 SMIM20 PAG1 CLCN6 FZD3 ZNF280C TXLNA SRSF11 FEN1 AP4S1 SYT1 BANK1 DCUN1D5 WDR82 ZNF124 BRAF NUP88 MACO1 DGKD TFAM ABCA6 ACSL3 SGK1 CENPW GRK3 TEX264 BTF3 GOT1 COMMD3-BMI1 MFHAS1 UQCC5 YPEL1 MON2 SUZ12 ABR ZFAND3 SGCE SRI KICS2 ALG11 TRIM45 TUBB3 PLCD1 FCRL1 MRPL50 RRAGB CD22 AIRIM DTD2 UCP2 MED19 GLA RALGAPA2 ANKZF1 FDFT1 DUT ZNF808 BDH1 CAMLG FAM162A ST7 SUN1 CCNG1 SREK1 OMA1 DNAJA1 STK38L ZSWIM8 CDK1 PMAIP1 CNTLN PIK3CB ZNF331 FXR1 P3H1 NQO1 CAT USP36 NDUFB6 TEX48 TFDP2 BBS9 MTTP CMTR1 RAB11A CFAP61 ZNF653 IK ADAR HELB POMZP3 STRAP TMBIM1 RIBC1 SETD3 KBTBD6 RALB ZNF732 VPS51 ZMPSTE24 CWC15 CUL4A LTA4H CPNE8 SDHAF3 AVL9 ASB8 BICRAL HSPBP1 VPS26B IPO5 GDPD3 MRPL51 MCM6 TXNL4A INSM2 EID1 LDB1 EFCAB10 KCTD7 RUFY2 ZKSCAN8 LRBA DAXX SELENOK PHF6 TPGS2 GLIPR1L2 TTLL5 TP53BP2 ABCB8 PRKAA1 TMEM62 PSMD9 PDE4DIP MINPP1 SH2B1 PIN4 SLC4A1AP TBC1D14 ZNF484 VDAC3 LENG1 LRR1 SAMHD1 GPR180 EXO1 SNX1 CCNB2 IL1RAP RPS16 DLG4 CRBN RPS6 TRAM1 AGL LIAS EIF2B1 SESTD1 HFM1 TSTD3P IPO4 SLC9D1 MTOR PARP11 DPH3 PLSCR3 CSRNP3 NHLRC3 PAN3 HMGN3 RGS20 TMEM232 TATDN2 ZNF888 COX15 XRCC3 LIG3 EFCC1 RSRC1 DUSP12 POM121 CCT7 TEN1 SMAP1 CPOX METTL8 EHD1 CMSS1 HNRNPH2 TANK TAF8 RAB14 GGCT RMP64 ADIPOR2 SSH2 IZUMO4 FKBP15 MXD1 DDI2 TMEM267 KCTD9 DIP2B SMARCAL1 LSM6 DCBLD1 NUP43 ARL16 ATOX1 EZR KIAA1586 SNX5 C3orf18 MAT2B ATF7 DTD1 KIAA0586 LTBP4 FEZ1 TMEM50B MICAL3 MOB4 RIPOR1 EIF1AX UGGT1 RPGRIP1L LTAP1 SPOUT1 FANCG UBE2T SLC39A6 TRAPPC3 COQ8B ZBTB24 STARD3NL URI1 BLTP1 ARPC3 COLGALT1 DERL1 WRAP53 DHRS12 TRAPPC10 POC5 BFAR MTHFS IRF2 KDM4C VRK1 NTAQ1 AFF1 HMG20A ATL3 LGALS3 TSG101 KLHDC10 ABHD3 C5orf15 CDKN2D S100A11 NBPF12 PIBF1 TLK2 ANKRD28 CLASRP CDK11A SGTA VEZT BCKDHB EXOC6 COX6A1 PSEN1 DTNB SLC39A10 SMC4 FBXO11 TTBK2 SPIN1 PNMA1 TBC1D23 FAM76B CERKL CCDC138 ANKRD26 RAB5C CCR6 MEPCE PHF8 CCDC183 OSBPL9 SRPRB FUCA1 RASSF3 NPTN LHPP AP2S1 TNPO3 POLA2 USP37 TAB2 ARHGEF3 ARPC5L HEMK2 HACD3 GVQW3 MRPL38 LRTOMT CRYBG1 MBNL3 METAP2 ZNF607 THEM4 SKA2 C2orf42 ZFAND2B CASP9 DCP1A LYSMD2 VTA1 DFFA OSTF1 NACA CNOT8 PJVK PATL1 ATAD2 CCDC61 TCEA1 PUS10 TMEM117 CBX3 MXI1 MAP3K7 RELL2 WDCP PEX2 PIGP AHR SNRPD1 MIB1 LRRC37B HNRNPK MTRR ZNF540 RETREG3 TRIP4 NEK8 UBN1 POLR3G MEF2C DBR1 EPB41L2 PARP3 EIF2S1 FAM47E PRKCH ASAP3 RCN2 APC PCDH9 ELP3 ZNF48 PDCD6IP MED13 JMY NIT2 NR3C2 PDE4D PCNT MIMS1 PSMD8 SUPT3H BASP1 XPO4 CAB39 TXNRD1 CAST IDH3A GLRX2 RUFY1 CCDC150 EGLN1 MGAT1 FAM20B IGF1R SLC71A2 KLHL18 AHSA1 BBS10 EP400 DCTD MAPK1 TERF1 BANF1 CBX8 MORF4L2 ACTR5 PEX13 SLC16A13 SRSF10 SMPD3 PHF1 ZNF92 RXYLT1 ANKRD27 SLC38A8 XPC PHF21A PALS1 MMAA BCL9L PIP4K2B TOMM40L BZW2 GPT2 PM20D2 CSNK1A1 AGO1 P4HB SMAP2 TMEM68 LNX2 STARD6 POLR1A QSOX2 ATP5MC3 COG5 CBR4 IFT140 MLLT10 FCRLA NUDT19 ARL2BP ZNF76 ZNF70 SRGAP2 CAPN2 ZNF444 MMS19 KIF6 SZRD1 ST20-MTHFS CFAP206 IKBIP CEP250 PAQR8 VPS33A SAXO4 CATSPERD LAMP1 HDHD2 RRP12 NSRP1 SKI VGLL4 C12orf75 METAP1D XRN1 C19orf47 GNE SRSF4 CANX SRSF2 NEDD4 DPP8 ELMO2 PI4K2A CHMP5 ITPK1 EMP3 DNAJB2 EIF1B MRPS16 ZSCAN32 MRPS27 ERP44 KCNN3 TMEM192 LARP4 HADHA DDX5 B9D1 LRPPRC DYRK3 CSNK1G1 FXR2 C1orf21 ZNF431 C1QTNF3 MAPK10 DCTN4 CR2 PARS2 AP2B1 TBC1D32 ERVK3-1 AHCY TEX35 FAM135A DHX30 HIBADH VCPKMT RLF LRCH3 HYLS1 ARV1 GPR108 TBC1D19 ROBO2 SLC35A3 ZNF764 SENP2 NSUN2 NAGK PTGR2 FNTA ZNF557 TP53RK BUD23 CDC42 TBK1 BRPF3 TDP2 ZNF564 SND1 SYBU HCFC1 ZBTB40 STAT6 ZNF451 ATG10 HBS1L RNF20 DCAF12L2 TUBA1A ZNF302 AP4B1 CDK4 PIGN THAP11 RLN2 RPL39L SLC25A32 SOD2 DGLUCY KIF23 NDUFA5 MFSD8 ZHX1-C8orf76 ZNF165 BCAR3 MAP1LC3B2 UNK ATIC PDIA6 C19orf73 TMED10 TMEM183A NTAN1 CYB5R1 MEGF8 CDKL5 EFR3A TROAP TMEM222 TSC1 PTCH1 GRK5 PFKFB4 EMG1 SPATA2 ERI1 LMBR1L PIPOX PSMA1 FUZ SLC11A2 ATP5PB TSNAXIP1 RNF111 SNTB2 FAM117A NIP7 RUMY3 RBKS USP47 LYST BAZ2B DAP RETSAT PRKAG1

Column: 41467_2023_39990_MOESM6_ESM.xlsx-Fig_4e-Unnamed_6
Genes (821): HTD2 RSRC2 TBC1D23 ZNF397 NR3C1 RCBTB2 ARL6IP6 RAD52 ZNF574 FAM76B PSMG2 ZSWIM7 SREK1 USP49 PLEKHJ1 FXR1 PDCD10 SCAMP4 PGAP2 ABHD12 ANAPC10 ADIPOR2 FCRLA MAP3K11 FAF1 SEC61B NEMP1 TRAPPC8 ARID1B C6orf89 MIB1 YME1L1 ATP5PD TFE3 TYW3 ATR PUM1 NDUFAF3 ACTR1B DEAF1 PDE12 TARS2 PIK3CB CDK11A FANCA RAB18 LRTOMT PCNT BDH1 IRAK1BP1 PEX2 INTS8 LSM1 MTHFS GRK5 ITGB3BP VGLL4 CYP51A1 ARHGAP5 POLR3B ANO10 MALT1 RBM33 GANC TFG NUDCD2 ZNF862 P4HB CDNF XRCC6 DPYD RAD50 SLF2 KDM4C FAM228B SLC39A6 ABR OIP5 RIOK2 ZSCAN32 FAM219A MRPL38 FKBP3 ZCCHC17 USP39 AGL MAT2B IFT74 SMPD4 TUG1 TCAF2 CSNK1A1 EHBP1 TAF15 PFKFB4 OCIAD1 MMS19 GPI HBS1L SENP1 GOLT1B SEC22A CAST MYPOP ZSCAN5A ZNF487 EIF1AX HSPE1-MOB4 EXOC5 TOMM6 GOLPH3L BKGD TMEM183A MCEE PIKFYVE SYNGR4 STAU1 TNPO3 ZBTB1 CUL4A PHTF1 PGK1 TIGD4 AP3S1 POC5 MEPCE PNPLA4 CLN5 NPTN RNF111 ANKRD37 LTAP1 CCT7 GABPA RNF170 CA13 HSP90AA1 TAB2 BCAR3 SASS6 SRSF4 AMMECR1L XRRA1 CGRRF1 ATL3 DNPEP USP25 NCOA4 EAF2 VRK2 FAM216A PHF8 RSRC1 DAPP1 PI4KA POLR1A CDKN2D SEC14L1 EID1 TMEM126B LRRC42 BLOC1S6 ITGB1BP1 NUCB2 TAX1BP1 RTN4 NUDT21 CNGA4 COX5A GSPT1 WDR19 SRSF1 HMGB1 CELF1 SLC35A5 MGLL TM2D2 SRGAP2B KLHL8 BRF1 RNF167 TSLIG1 PTRHD1 TMEM167A FBXO46 ZFC3H1 MLF2 PSMD8 LARP4 SRGAP2 ZMPSTE24 POLR2B KDM1B RBPJ DDHD2 TBC1D5 DHFR BRIX1 WDR41 MTFP1 GXYLT1 UBR2 DNM1L ANAPC15 HDLBP NRL C2orf69 KCTD7 ESYT1 RAB14 KANSL1L KIFAP3 CDCA7L MFSD8 TMEM245 CDK4 VPS50 POU2F2 ALDH6A1 RNF31 TNFAIP1 BCKDHB SYT11 CDC42SE2 RASGEF1B ZNF398 QSOX2 RHOA ACD PGBD4 H6PD SMIM20 ALDH5A1 ANKRD13A MRPS31 TRIP4 CTBS SH2B1 ZNF18 COPS5 ATF7 ARV1 PCYOX1L NSUN6 GTPBP2 CASP9 KLHL12 GART DLG4 DIAPH1 RDH14 CDC45 NDEL1 GOLGA1 FSTL3 ATP2C1 CLASP2 JMJD1C POLR3G INO80C MLLT10 MRPL1 INTS9 TDG TCTN3 BZW2 NFIA MZT1 MCM7 VMA22 LARP1 C4orf46 PALS1 NUP88 MTTP ALMS1 STRAP RAB5B NUP43 LRRC41 GRK4 NDUFA5 PJVK CHMP5 DTD1 POLD4 ARPC5 PPP3R1 DARS2 GPR137C PRKAG1 MMAA CCDC13 METTL9 GGH PEMT RPA3 ORC4 API5 SYMPK CDKN2C ACTR10 SELENOF TMEM68 ALKBH8 SLC11A2 CREBZF RAB2B PRMT7 NHLRC3 TRABD MPHOSPH9 NGDN ING1 ALDH16A1 AFG1L ANKRD23 MRPS14 SDHAF3 DUSP12 AIRIM SZRD1 ACAT1 PIGN FOXRED1 TIGAR A1BG MET CPAP DNAJB2 RMND5A ABL1 USP45 GEMIN2 FAM222B NOL6 HIVEP1 ISOC2 LNX2 CAB39L SLC35F2 INTS4 OSTF1 CEP250 HMG20A LTA4H MGA USP20 WDR17 TMEM70 STRADB TBC1D17 IKBIP THAP6 OARD1 ZNF92 CEPT1 STAT2 AVL9 SGCE MRPL45 MTCH2 ARL13B ECT2 ZFYVE16 ZNF133 RASA1 CLPB BLTP3A MRPL54 SIPA1L3 SLC35E3 LIAS UTP18 EPOR CKS1B CYP20A1 GTF2IRD2B DCP1A ZNF565 UTP23 SLC35E2B ERP29 CCDC18 NBN WDR81 PSEN1 MRPL50 BSDC1 GPSM3 PSPH DHFR2 MAMSTR UBTD2 PHTF2 NAPEPLD CCDC138 NKTR LYSMD3 IFT70A NFE2L2 LRRC40 CAPZA2 PEX39 TMED1 ATAD2 UBE2E3 RMDN1 SKI SUZ12 C14orf93 WWP1 KBTBD3 NDUFAF6 SRSF10 WDR12 CCNG1 TXNL1 PRIMPOL R3HDM1 VEZT ZNF770 ARL6IP1 PMS1 EIF4B ZNF76 DDX5 SRRM1 TFAM S100PBP USP32 APIP CHEK2 HINT2 KLHL27 TSG101 DNAJC17 NCDN DEPDC4 PTPN2 METAP2 LUC7L3 TUT1 GORAB SRSF8 XRCC3 UBE2T FER MEX3C CNPY2 DNAAF10 ADPRHL1 ATG10 PIPOX UBXN2A TTLL5 RPS6KA2 GINS4 ATXN3 NACA TMEM198 IFNAR1 SLC39A8 ELMO2 PTPN4 SEC11A MS4A1 QTGAL ODAD3 NME6 RAB5C CEP43 L3MBTL1 BAZ2B RUMY3 ADORA2A SENP2 P3H1 SRSF11 AP4S1 TP53RK PIBF1 TRAPPC2 MXD1 HSD11B1L TMEM50B SENP8 TBCA SNRNP25 ATP11C RABGEF1 MAP3K7 C9orf43 PDCD6 POU2AF1 KLLN CCDC12 RUVBL2 LYRM2 PPM1A CNST SEC31A CA5B CFAP206 TDP1 RABEP2 TEN1 VDAC3 PTAR1 PSMD9 MGAT2 KAT7 ANKZF1 TPR MPLKIP ST20-MTHFS MRPL34 SMC4 METAP1D TUBA1A ATP5MC3 TMEM222 ORC3 MAPRE2 FBXL12 PSMC4 CDC26 NOL11 RABL3 IMMP1L ZNF140 PIGP RNF34 CHD8 DBF4 GLIPR1L2 TMTC3 KGD4 CDC14A GPBP1L1 MAP1A ATP6V1G1 CCNC HUS1 JPT1 ARHGEF7 TSNAXIP1 EARS2 FBXO24 LYRM7 TRAPPC3 CLCN6 EFHB CNOT3 AGBL5 CFAP251 ANKRA2 OMA1 HNRNPK WDR4 PPCS ANKRD27 SACM1L AIFM1 TTC31 STARD6 CCR6 PISD CHMP7 NDST2 DEDD ABRAXAS1 VDAC1 COA4 FXR2 RTN4IP1 TCF4 AP4B1 MRPL15 COQ8A ADPRM CBX3 SSH2 MFN2 FAM53C ZNF524 CALR3 TRAPPC6A ISG20 RFWD3 C1GALT1C1 RPL39L ZNF763 SKA2 MOB3A RPGRIP1L COPG2 RBBP5 ADK DPH3 NUDT3 CATSPER3 SHARPIN CDK5RAP3 NPEPPS SAR1A KPNA5 CYB5A ZNF48 ARHGAP35 DTD2 PGAP1 FUNDC1 ZNF800 USP37 ACAA1 IFT57 C1QTNF3 SLC39A10 LIX1L NAA30 BICRAL SPATC1L ACTR1A ARIH2 HEXIM2 SAMHD1 NUF2 PAICS TESK2 MMAB ZNF564 TMEM39A NMT1 SKAP2 SPATA1 ARL2BP LMBR1L FIS1 FLYWCH1 COMMD6 DCAF16 SPTBN4 HINT1 ASB8 FNTA SNX12 SLC36A4 SMDT1 SPIN1 SRSF2 KIF27 GSK3A SAE1 KLRG1 ZNF557 TEF METTL15 RETREG3 PCNA TSN AKAP10 EVI5 MCM6 ESCO2 ADAM17 DGLUCY ARL14EP KDM2B TRIP11 RTN3 TMBIM6 ANAPC1 IFRD1 ZWINT CCDC34 METTL8 PHF6 KLHDC3 NR1D2 NUS1 CNOT8 MBNL3 SPOUT1 HNRNPH3 HADH MEF2C XPC FBXO15 MAP4K1 LRRC37A3 RBM14-RBM4 HSPA4 CFDP1 TBC1D8 RSRP1 KCTD9 FAM161B BBS12 BBS9 MAPK6 NOSIP GYS2 CDK2AP2 APLF DRG1 HADHA SBDS TDP2 DPP8 TMEM53 ANKRD16 TSTD3P ATP5PO RANBP2 GOT1 ERP44 RPL7L1 ABHD3 ANKRD54 ASB7 SPCS1 DYNC2I1 SACS MACO1 TRIM23 THEM4 MED19 TMEM11 RUFY2 APEX1 C6orf52 YY1AP1 RAB11A SPRING1 NDUFB6 WBP4 ABCA7 UNK SLC25A32 SLC38A6 CAT SERP1 FBXO45 KLF13 VPS13B TTK DERL1 F8 CIPC FBXL13 ZNF444 KLC1 SNX5 MGAT1 CCDC127 ZNF451 ANAPC13 SERF2 RBM25 ZKSCAN8 BROX NFXL1 MRPS27 TANK SLC38A8 CANX NAA50 SNRNP70 ZHX1-C8orf76 UCHL5 ZNF33B C9orf85 RPS15A C2orf42 METTL3 C1GALT1 IFT27 C12orf75 CHCHD7 SCFD2 UFL1 CCT2 HCFC1 TIPIN TARBP2 LAPTM4A FAM168A TXNDC9 FAM162A ARSG PEX1 ATM SFXN2 IZUMO4 AFF1 NUDT15 GPT2 IQCH AHSA1 TPGS2 RBKS EXOSC8 CHD9 TMEM225B SNRPA PARPBP GRK6 GNE SOD2 FAM20B EGLN1 EGLN2 MOB4 BRIP1 SNRPG ORC6 PPIL3 SESN1 SCLT1 PDCD6IP
